Gene lists read by software from the paper's tables and supplementary files (Rummagene). Names were converted to human gene symbols, whatever the organism studied; row order is not kept.

Genes (10): CACNA1B, CACNA1E, CACNA1I, HCN1, HCN2, HCN3, HCN4, KCNB1, SCN3A, SCN8A
Column: 12976_2015_Article_19.nxml--Channel
Caption: We repeated the simulations from the previous section under amphibian oocyte conditions (Table **5**)  Channel sets forming bistable memories in amphibian oocyte models and corresponding memory loci-Cav2.1aCav2.2Cav2.3Cav3.3HCN1HCN2HCN3HCN4Kv1.4Nav1.3Nav1.6a

Genes (6): HCN1, HCN2, HCN3, HCN4, KCNB1, SCN3A
Column: 12976_2015_Article_19.nxml--X_Nav1_6_leak

Genes (9): CACNA1B, CACNA1E, CACNA1I, HCN1, HCN2, HCN3, HCN4, SCN3A, SCN8A
Column: 12976_2015_Article_19.nxml--X_Kir_leak

Paper: PMC4608135
